Paper: PMC9164139
Gene lists read by software from the paper's tables and supplementary files (Rummagene). Names were converted to human gene symbols, whatever the organism studied; row order is not kept.

Column: DataSheet1.DOCX-2-Gene
Caption: Click here for additional data file
Genes (15): SPARC, FZD4, MAPK1, CTNNB1, FOXO3, GAPDH, BMP4, WNT11, SRF, PTCH1, MYC, NDRG1, RPL36, DKK1, RRAS2
